Paper: PMC10354687
Source: Rummagene, which extracts columns of genes from supplementary tables. Genes are given as human symbols even where the study used another organism, and not in the table's order.

Column: v1.xml-Table_3-Type
Genes (17): AFG3L2, ATN1, ATXN1, ATXN10, ATXN3, ATXN7, CACNA1A, CCDC88C, EEF2, ELOVL4, ELOVL5, PDYN, PLD3, PPP2R2B, PUM1, TBP, TWNK

Column: v1.xml-Table_3-Gene
Genes (17): AFG3L2, ATN1, ATXN1, ATXN10, ATXN2, ATXN3, ATXN7, CACNA1A, CCDC88B, EEF2, ELOVL4, ELOVL5, PDYN, PLD3, PPP2R2B, PUM1, TBP
